Paper: PMC10350189
Gene lists read by software from the paper's tables and supplementary files (Rummagene). Names were converted to human gene symbols, whatever the organism studied; row order is not kept.

Column: nihpp-rs2977515v1.pdf-2-Gene_Name
Genes (9): PTPRN2 MPRIP HDAC4 KCNN3 MAFK CYP4V2 PON1 FMOD KIR3DL1

Column: nihpp-rs2977515v1.pdf-3-Gene_Name
Genes (5): ERICH6 HLA-C XK KCNN3 BAIAP2L1
